Source: Rummagene, which extracts columns of genes from supplementary tables. Genes are given as human symbols even where the study used another organism, and not in the table's order.

Genes (38): ERBB3, GBX2, PAK4, MKX, RAB2B, FSTL3, KCNQ5, SOCS3, C3, CD247, GRIN3B, PGP, SPATA18, BTBD2, C21orf58, TEX19, GPC5, KCNJ11, NRN1, CCDC85C, TMED7-TICAM2, RUSC1, IQGAP2, PROSER3, S100A13, SLC26A4, ZCCHC8, P2RX2, ATP2B3, CDH23, ALG10, RBMS2, OSR2, TNFSF11, NLGN2, CEACAM1, PRDM16, MYBBP1A
Column: 13148_2024_Article_1697.nxml-Table_2-Unnamed_1

Paper: PMC11227199
